Source: Rummagene, which extracts columns of genes from supplementary tables. Genes are given as human symbols even where the study used another organism, and not in the table's order.

Genes (13): CPS1 CRAT CYP4A11 FADS1 GOT2 KYAT1 LACTB LIPC NAT2 SLC7A9 SLCO1B1 SUCLG2 UGT1A1
Column: 11306_2018_1420_MOESM8_ESM.xlsx-Regression_results-Unnamed_1; 11306_2018_1420_MOESM8_ESM.xlsx-Bootstrapping-Unnamed_1; 11306_2018_1420_MOESM8_ESM.xlsx-Biochemical_annotation-Gene
Caption: Supplementary material 8 (XLSX 80 KB)

Paper: PMC6153696
